Paper: PMC10773021
Gene lists read by software from the paper's tables and supplementary files (Rummagene). Names were converted to human gene symbols, whatever the organism studied; row order is not kept.

Column: 12903_2023_3787_MOESM1_ESM.docx-0-Genes
Caption: procedures and primer sequences for RT-PCR were listed in supplementary methods and supplementary Table **1**  Additional file 1: Supplementary Materials and Methods. Supplementary Table 1. Primer sequences for qPCR amplification of specific genes. Supplementary Figure 1. Immunofluorescent staining of EMT-related markers in OSCC cells with Con and NE groups. Supplementary Figure 2. Immunofluorescent staining of EMT-related markers in OSCC cells with NE+Lv-Con and NE+Lv-ALDH3A1 groups. Supplementary Figure 3. Relative levels of ATP production and OCR of Lv-Con and Lv-ALDH3A1 HN6 and HSC4 without NE treatment. Supplementary of figure 2g. The original pictures of western blots of figure 2g. Supplementary of figure 3d. The original pictures of western blots of Figure 3d. Supplementary of figure 3f. The original pictures of western blots of Figure 3f. Supplementary of figure 4f. The original pictures of western blots of Figure 4f
Genes (8): MT-ND2, ACO2, MMP9, TIMP1, ATP5F1B, MMP2, ADRB2, ALDH3A1
